Source: Rummagene, which extracts columns of genes from supplementary tables. Genes are given as human symbols even where the study used another organism, and not in the table's order.

Genes (14): CADM1 CD82 CDK2AP1 CRYBG1 DENND2B IL24 KLF6 MMP11 RECK SDCBP ST13 ST14 ST18 ST7
Column: media-1.xlsx-Info-Label
Caption: on the day of surgery; 36 female European participants were included in the analysis (**Supplementary Table 2**)

Genes (13): BOLA2B CKMT1B CTAG1B DEFA1B DEFB103B DEFB104B DEFB4B FUT5 IL12B IL27 LGALS7B MICA SPACA5B
Column: media-1.xlsx-ST1-Unnamed_2
Caption: on the day of surgery; 36 female European participants were included in the analysis (**Supplementary Table 2**)

Genes (35): AKNA APOE APOH APOL3 APP ARID1A C4orf17 CHEK2 COBLL1 EFHD1 FTO GBF1 GCKR GPAM HNF1A IL1RN INSR KLF10 LPL MAFB MERTK MLXIP MTARC1 NYNRIN PANX1 PEMT PNPLA2 PNPLA3 PPARG SERPINA1 SUGP1 TNFSF10 TRIB1 TXNL4B ZNF737
Column: media-1.xlsx-ST8-Unnamed_4
Caption: on the day of surgery; 36 female European participants were included in the analysis (**Supplementary Table 2**)

Genes (9): APOE CD33 GRHPR HMOX2 IL1RN KRT18 NCAN SCG3 SORT1
Column: media-1.xlsx-ST9-Supplementary_Table_9_Associations_of_proteins_and_MASLD_by_various_MR_and_sensitivity_approaches
Caption: on the day of surgery; 36 female European participants were included in the analysis (**Supplementary Table 2**)

Genes (6): APOE CD33 GRHPR IL1RN NCAN SCG3
Column: media-1.xlsx-ST10-Supplementary_Table_10_Validation_of_the_significant_MR_results_using_proteins_in_Somalogic_platform
Caption: on the day of surgery; 36 female European participants were included in the analysis (**Supplementary Table 2**)

Genes (11): AHCY ANPEP APOC1 APOE FCGR2B IL1RN KRT8 LPL NCAN ORM1 RBKS
Column: media-1.xlsx-ST11-Unnamed_10
Caption: on the day of surgery; 36 female European participants were included in the analysis (**Supplementary Table 2**)

Genes (8): APOC1 APOE CD33 FCGR2B IL1RN LPL NCAN SORT1
Column: media-1.xlsx-ST13-Supplementary_Table_13_Association_of_proteins_and_liver_imaging_data_by_various_MR_and_sensitivity_approaches
Caption: on the day of surgery; 36 female European participants were included in the analysis (**Supplementary Table 2**)

Genes (6): ANPEP CD33 FCGR2B GRHPR HMOX2 SORT1
Column: media-1.xlsx-ST14-Supplementary_Table_14_Cis-eQTLs_for_liver_tissue_and_visceral_adipose_tissue_located_in_or_near_the_encoding_genes_of_the_candidate_causal_MASLD_proteins; media-1.xlsx-ST15-Unnamed_2
Caption: on the day of surgery; 36 female European participants were included in the analysis (**Supplementary Table 2**)

Genes (16): AHCY ANPEP APOC1 APOE CD33 FCGR2B GRHPR HMOX2 IL1RN KRT18 KRT8 LPL NCAN ORM1 RBKS SORT1
Column: media-1.xlsx-ST16-Supplementary_Table_16_Differential_gene_expression_in_liver_biopsies_between_MASLD_and_non-MASLD_patients_for_the_encoding_genes_of_the_candidate_causal_MASLD_proteins
Caption: on the day of surgery; 36 female European participants were included in the analysis (**Supplementary Table 2**)

Genes (8): AHCY ANPEP APOC1 APOE GRHPR KRT18 KRT8 RBKS
Column: media-1.xlsx-ST17-Supplementary_Table_17_Association_of_proteins_in_liver_biopsies_and_liver_steatosis_features
Caption: on the day of surgery; 36 female European participants were included in the analysis (**Supplementary Table 2**)

Genes (10): ANPEP APOE FCGR2B HMOX2 KRT18 LPL NCAN ORM1 RBKS SCG3
Column: media-1.xlsx-ST19-Supplementary_Table_19_MR-PheWAS_results_of_the_candidate_causal_MASLD_proteins
Caption: on the day of surgery; 36 female European participants were included in the analysis (**Supplementary Table 2**)

Genes (13): AHCY ANPEP APOC1 CD33 FCGR2B IL1RN KRT18 KRT8 LPL NCAN ORM1 SCG3 SORT1
Column: media-1.xlsx-ST20-Unnamed_1
Caption: on the day of surgery; 36 female European participants were included in the analysis (**Supplementary Table 2**)

Genes (17): AHCY ANPEP APOC1 APOE CD33 FCGR2B GRHPR HMOX2 IL1RN KRT18 KRT8 LPL NCAN ORM1 RBKS SCG3 SORT1
Column: media-1.xlsx-ST21-Supplementary_Table_21_Multivariable_MR_of_proteins_and_BMI_on_MASLD
Caption: on the day of surgery; 36 female European participants were included in the analysis (**Supplementary Table 2**)

Paper: PMC10705663
